Gene lists read by software from the paper's tables and supplementary files (Rummagene). Names were converted to human gene symbols, whatever the organism studied; row order is not kept.

Genes (1091): BRD1, SEC23A, PLGRKT, COX7A2, LURAP1L, UPP1, GCLC, ZSCAN5A, FAM53C, ATP5PO, PPP4R3A, COMTD1, CCNG2, WIZ, ELOA, RASL10B, TIGD3, HOXB6, ZCCHC14, RPRD2, QNG1, CMYA5, LARGE2, GPC6, BEND6, TASOR2, BATF3, PRPS1, IMPA2, IL23A, RGS16, ZNF829, PLLP, COMMD3, RET, NACC1, SLC11A2, GBF1, RPS13, RASSF5, MEGF11, MMP16, CKMT1A, PLEKHM2, CKMT1B, UPF1, SLC66A3, ZNF24, VDAC1, SAMD4B, NEUROG2, ELFN2, ZNF235, TCTN1, ATXN1L, APLN, PLCXD2, PPA2, SHCBP1, TMEM126B, MDFIC, SKI, PELI1, EPHB3, PPT1, SHISA3, RPS16, RPS3A, DPY19L4, NEK8, TAS2R5, SAMD15, LOX, ADCK5, SUPT6H, SAMD9, ZC3H4, IGDCC4, ADAMTS2, SMIM19, CRYZL1, KAT6B, VLDLR, AVIL, ZNF280D, PSAT1, YWHAQ, ELP4, ACE, COX6A1, CTBS, H1-3, PARP8, RPS14, ERMARD, NCAM1, ANXA7, RGS10, TNFRSF21, LMBRD1, DPP7, FOXI3, SAT1, TEAD2, TRPV2, RPA3, SACK1H, CERKL, TMBIM6, POLR2A, PPARD, WDR1, ZDHHC23, SOX21, TMTC4, TMEM106B, DNAJC5, ZFP41, NLRC5, DDR2, CPVL, CYP1A1, PSMD10, POM121, RSL24D1, FOXM1, NOS2, FNDC8, RTN1, VEGFA, DLG5, WRNIP1, KLC1, NSF, STEAP1, XPR1, PPP1R14A, HSPA1L, LRP12, ELOVL6, RSPH4A, EPPK1, BLOC1S1, PSMB9, CAPN15, CEL, APBA1, SNX17, HES6, NOL6, MIP, TSHZ1, EIF4EBP1, CIMAP3, SKA2, TENT5C, CFAP300, TRABD2B, SPATA17, FAM151B, C10orf95, ARHGAP5, ZNF304, FAM193A, ZNF223, GPR39, ART5, STX11, ABHD14B, PTPN21, LAMTOR4, DKK1, LSM4, KMT5A, TEX30, FGFR4, SLC29A2, ATP2A1, ETV2, TMEM33, NPIPB15, CAMK2D, RMI1, UQCC2, HIPK1, DMPK, KIF5B, ZNF699, GUCY1A2, HHIP, CIC, CLIP4, LSMEM1, ITGB4, C19orf73, PCDH17, OTUD7B, EDNRA, ZNF350, SETD2, NDUFA11, TMEM205, GINS1, MKRN1, SCD, POLR3G, PTDSS1, PCLAF, CYB5A, CCDC9B, PHAX, KDM2A, PDIK1L, WASHC2C, NKX2-4, SSR4, TMSB10, SYTL5, PRPF6, MT-CO1, HEXIM1, VEGFC, SMG6, C4orf46, GALNTL6, PNMA3, MT-ND6, E2F5, SH3BP5L, PCDH7, MLXIPL, GCHFR, PBK, NAXE, PRDM11, FLII, B4GALT6, MFN2, ABRACL, GALNT8, MESP1, ZNF701, RPS6, EDC4, ARFGAP3, GHR, DHRS3, JMY, RUSC1, WIPF3, PHLPP2, LYG1, PIR, SURF6, SGCE, GAD1, ZNF597, CBLB, ATP5MF, HTRA3, RPRML, SLC37A4, HOXA4, SHISAL2B, AREL1, TRIM45, CBR3, CKLF, WNT10B, PMF1, PAN2, GPAT4, SNRPD2, MRPL30, RNF144A, NQO1, RPS7, CNOT3, PMF1-BGLAP, ADA, ZNF512B, MAP1A, SESN1, TMEM108, MAML1, NDUFB5, HCN3, RPS27A, IFI27L1, RGS17, FRS2, NFIX, UPF2, EPHA2, HPD, BSG, PHRF1, ZNF608, MAPK1IP1L, STEAP1B, CTDP1, GSTO1, GALNT7, PAX1, TRIM28, ADAMTS20, OSGEPL1, PAFAH1B1, CEMIP2, SMCHD1, TRDMT1, LRRC8A, CCNB1IP1, OLIG2, ERI1, ALG5, MT-ND5, TMEM37, RNF139, GPR27, ZFAT, ACVRL1, LRP4, HERC6, UCP2, SNX6, ITGAV, DLL4, FPGT, FPGT-TNNI3K, PRR15, PLAGL2, KIT, ADORA2A, CNN2, SYCP2L, PATZ1, YIF1A, SCUBE1, DERL3, ZNF225, UBR3, CLCN4, ZNF419, H6PD, TMEM14C, EP300, ZNF316, C17orf58, EDEM1, EPHB1, DPY19L1, DEPTOR, LGI3, RBM44, TCF24, DGAT2, CCNB3, LYRM1, DNAJC4, HSPB1, THUMPD1, SLC2A13, MGST3, EFR3A, SMG5, UBASH3B, ESS2, SNAI1, ARL13B, FOXK2, HSD17B12, CLGN, CITED1, ZNF146, RFESD, IRAK4, ZNF407, NT5C1B, NCAM2, PNMT, HLX, GNG10, ERMP1, PFN2, BMP5, TNNI3K, FIZ1, CR2, ZNF277, BAZ2A, COXFA4, TOP6BL, FTH1, ZNF112, PITX3, GLTP, DLEU7, ZNF782, DHPS, RAB11FIP3, TULP4, CD47, SULF2, TMEM229A, ZNF627, NOP9, C17orf75, ABCC2, DNALI1, GAPDHS, MDK, WDR82, CLEC16A, LGALS3BP, ASXL2, TNRC6A, FRMD3, THRB, NDUFAF5, ZNF79, MTOR, PIK3IP1, DUSP4, TMEM138, CPPED1, MCM5, COLGALT2, BSCL2, S1PR2, PON2, MYO3A, CAV3, DDX42, EBAG9, EXOC3L1, ARMCX2, MON1A, PCK2, CD2AP, RABEP2, NCAPD2, SOX15, SF3A1, OSTC, EFNA3, TMEM218, SRI, CUL3, GNB1, MTF1, CDC14A, RSRP1, ZNF367, SCAF8, PPM1F, CATSPER2, COL12A1, MBP, SLC45A4, PLXNA2, ATRAID, ATF3, TRPC3, ZNF32, RSPO1, MYH9, MPP1, SLC43A1, SLC27A2, DRAM2, HSF2BP, B4GALT5, SETD1A, NCDN, B9D1, CLDN1, PLPBP, LYPD1, IGSF11, PURA, EOGT, ALDH1L2, MCEE, SP4, HIC2, NES, ANKRD29, LSM14B, CKS1B, REXO1, PIGY, CD9, SLC22A4, C5orf63, KHDC1, ARHGEF11, ZBTB43, IQCE, CXCR4, KCNK13, INPP5K, BICC1, ENO4, MMP14, ACYP1, KDM4D, CNKSR1, ZNF668, HOXB9, ASNS, FUBP3, MAK, AP1M2, MYH14, UFSP1, CALCOCO1, HOXA7, CBLN3, SLC33A2, PDIA2, IKZF4, RFX3, BRPF1, CEP128, CXXC4, CLCN5, TBX3, FNDC4, AFF4, DYNC1H1, SHROOM2, SPRYD4, GLI1, SAFB, SFRP5, ZNF850, ANKRD61, PNP, ADGRG2, SPATA31H1, ORMDL3, SYT3, GALNT16, NR1H2, SLC12A5, MLH3, MOB3B, MIDEAS, ECEL1, TECPR2, SYTL1, SH2B3, UBE2T, TAF15, BMP8A, LRRC75A, SH3D19, COX7B, BOC, IVNS1ABP, MAN1A1, SLC4A4, SEL1L3, SNRK, ANK1, SECISBP2L, ABCA3, NSD1, SPATA1, TRIM4, PRR5L, TCIM, PECR, STXBP5, AMHR2, LYPLA1, GGH, NKX3-1, SCAF1, MRTFB, ZBTB1, TMEM256, HOXB5, NRDE2, CDH8, SLCO4A1, TMEM158, UNG, ATN1, NR2F1, PRDM8, RPL9, GYPC, SPATA9, PRMT3, LRIF1, FOXC1, RAB39B, KAT6A, FAM3C, LONRF1, CNIH4, CTCF, NTPCR, REEP1, LEAP2, NIT2, SDHAF3, DIPK1A, TFB1M, MYCL, S100A4, NLRC4, ATP8A1, ASS1, ZNF227, DDX6, MSI2, SLC12A8, DNPEP, HTRA1, CHST15, POLR1A, MAP4K4, CD207, NUDT2, BHLHE40, SGPP2, CMC2, SLC16A14, PLAC8, NR3C1, ULK1, TMEM74B, ACCS, TBXAS1, YTHDF3, TMEM80, HADH, UBE2O, SMCR8, DYNC1LI2, ANKRD7, RASGEF1B, GDF9, NUDT19, PLEKHG4B, GNAZ, PITPNC1, CSRP1, TOR1AIP2, LRFN3, ATP8B4, NOVA2, ST3GAL5, NPM3, CDH23, ARHGEF18, PRDX4, CA2, RNF157, ADAM11, LIPA, BMS1, GRIK4, CD58, STX8, HECTD1, FHIT, AEBP2, RMDN2, RSPH14, PYCR1, ZNF449, MIB2, PREX1, IMMP2L, NBL1, CCDC7, TCTN3, MAFB, MYO5B, ISG20, SYNGR1, SYCP3, STEAP3, TJP1, METAP1, TMEM171, ZNF787, FAM168B, CD81, ISM2, PHLDA2, KLRG2, RBX1, RNF6, MSC, PYURF, RANGAP1, UMAD1, TSC22D3, NEB, SELENOM, LIG4, ZNF404, LRRC8B, GFPT2, PTBP2, PGBD4, PIP5K1C, ARFGEF2, PFDN4, LEPR, SOBP, TAF1, TMEM126A, FSTL1, SSBP2, KCTD21, CDK12, POLI, EGFR, MGST2, PITHD1, TET3, CKS2, SUMF2, MMP15, ZBTB4, SAMD5, BRF1, TARS3, OST4, SH2D2A, ZNF790, PSPH, TNFAIP8, EID2B, DIPK2A, PBXIP1, ZNF211, CHSY3, PRORP, PRRT2, PRDM10, MMD, MRPL13, CIAO1, GTSE1, SPA17, ATP5MC1, STK31, COL26A1, C8orf48, LOXL4, GPX1, YLPM1, RPP25L, SLC24A4, GPR162, TMEM266, PCDH19, FZR1, TRAFD1, PDE1B, CHAF1A, TYSND1, POLR2G, TRPV4, MCUB, FSD2, GLB1L2, CERS4, POU5F1, STKLD1, FBXL19, GLA, CTH, ZER1, OGDHL, FOXB1, BEST1, HOOK1, RNF168, CLIC4, IGSF9, TMEM250, BPTF, RGS20, KLHL26, NUP62CL, TUG1, RPL39, HPGD, SIAE, DCP1B, TMC5, ARSG, KIF4A, ALDH3A1, TSPAN18, ARRDC4, C5, LAPTM4B, SETBP1, DAPK1, NFKB1, PINK1, MYD88, GPR50, HSD17B11, HDLBP, NPDC1, COL25A1, CELF4, ZNF707, RPL21, SSR3, VWA5A, CARMIL1, CPNE8, TRIM41, EGLN2, S100A13, GSKIP, MFSD2B, NDUFS4, NR2F2, VPS18, MCM6, IFRD1, PEG10, DNAJC25-GNG10, OXLD1, MYC, C4orf33, COX11, LRP8, ATP7A, RPS5, TLE4, SPEN, TCEAL3, CHODL, KCTD12, NUP50, FKBP1B, IGFBP2, ADM2, WNK1, POLR1D, PGGT1B, PAQR8, CNTNAP3, SLC15A3, ARRDC3, KLHL21, IBA57, MT-CO3, GPX8, RCC2, TMEM42, FUT5, HSD17B8, EAPP, ZMAT3, RCAN2, BROX, GPATCH4, PLIN4, MCM3, ZNF155, CELF2, FOXN4, PCMTD2, EIF4G1, NAA38, DPYD, MAPK7, EPHA5, TRIM26, SPON1, PAQR5, ANKUB1, TNFSF9, ERH, NKAP, GAB3, ARID1A, ILRUN, IFITM10, RCC1L, RPS18, RDH11, TSLIG3B, MAP6, CHRDL1, CHN2, CATSPER3, MDP1, SYNM, ST6GAL1, SLC6A11, PPRC1, DDIT4, SAFB2, SLITRK5, DIDO1, MKNK2, SLC38A6, MRPL48, PLPP5, PRDM5, CNNM1, RFX7, FN3KRP, METRNL, GLRB, TACC3, ZNF14, DPH6, TACC1, DNAJB2, NTN4, UBAP2, CYP27C1, MGAT4A, SUPT5H, LAMA1, IQCJ-SCHIP1, ROR1, MCL1, ARL2, TM2D1, CDC50A, SUN1, TNC, TIGD4, PEX2, ZNF480, MCOLN3, RRP1B, PRPS2, HCFC1, LAMP3, CAMKV, LPAR3, BAZ1A, MAP1S, VASP, HES4, ZFP69B, TIMP2, PARM1, HYKK, NPTX1, GPRASP2, SLC22A31, JAG2, CYP39A1, SLC35G2, MGRN1, NDUFA7, AKAP8, HTR7, IDI2, STX16, SYT2, IAH1, SNPH, BACH2, PDLIM3, LCN15, IZUMO4, CNPY1, SNN, FAM174B, ZNF506, HOXA11, ACE2, NOL4, RBMXL1, TMEM258, ZNF324, DNAJC25, SHISA8, SLC40A1, NIPSNAP3B, METTL25B, SLC39A9, ZNF283, GALNT18, C11orf71, RTL5, TLE6, MAN1C1, FUOM, SIGIRR, MT-CO2, PAQR9, NR0B1, FBXO33, MT-ND4L, BTG2, SPTSSA, SPHK2, TNFRSF10D, CEP85L, RNF121, SYK, ZNF132, BRMS1L, SCHIP1, RC3H1, KIF1A, PPP1R1A, HECTD3, APC2, LSM2, PLEKHM1, SFXN5, FASTKD5, APOBEC3F, RPS29, LIAT1, P4HA1, VPS26C, SEMA3C, MLLT1, NEBL, ADAT2, TIGD1, CHADL, NOTUM, LYPD6, NT5M, FASN, CCDC102A, CA12, ADHFE1, SNRPG, GAL, CIDEB, AGA, PLCL1, KLHL32, LIMS1, CKLF-CMTM1, C19orf81, ZNF793, NAA30, DUSP9, CCDC167, SRCAP, TMUB2, KLHL15, KCNJ11, STING1, ZNF25, SLFNL1, GDF6, RCOR1, NPNT, BBS4, ENG, RTN4RL1, ZNF233, MPPED2, SBSPON, SLC30A8, PORCN, HIF1A, AP1S1, ZNF134, ASAH1, HIP1, PIAS4, CLYBL, ARNT2, ZNF423, DAPK3, XPNPEP3, SNX10, TMEM267, UBE2B, MSS51, GAB2, RPS21, LMNB2
Column: 41467_2020_19575_MOESM4_ESM.xlsx-Data_S1c-Unnamed_1
Caption: Supplementary Data 1

Genes (1595): DNAI4, AP3B2, ZDHHC18, COL6A2, CCDC146, IQUB, IFITM2, B3GAT1, INAVA, SERPING1, ADAMTS17, ATP6V0E1, N4BP2L1, SH3GL2, TRIM47, TBC1D5, AGAP6, KLB, PKDREJ, STEEP1, MAP3K8, LTBP4, TDRD6, RIPK4, SGSM2, PARD6A, SLX1A, STXBP5L, LTBP3, DCDC2B, ARHGEF17, LCP1, CCDC88B, PLPP7, IER3, C1RL, EPS8L1, TVP23B, PTHLH, ZNF837, MTMR7, ZNF441, PDZRN3, ZDHHC16, DENND6B, C14orf93, NT5C2, CNTN1, SDCBP, SLC49A3, WDR59, VSTM2L, CDCA7, LAMA4, FREM2, TMPRSS9, STUM, WDR11, LRRK1, AASS, SEMA4G, SHOX2, PTPRD, SLC27A1, GCA, ERICH5, COL23A1, DORIP1, SLC29A4, LINC02210-CRHR1, BEX1, FAM216A, ADAMTS5, PARVB, IRF8, SPSB4, ERBB3, ZNF92, DEPDC1, FRMPD3, ATP6V0B, TOMM34, MAGED2, WDR88, GRK5, NPHP3, PKD2L2, HSD11B2, ITPRIPL1, IDH2, EFNA1, PPT2, FUS, SLC38A7, TRMO, KIAA2012, IGSF1, KCTD18, SYBU, TPRG1L, SLC3A2, NRL, KDM3A, BORCS7, PLEKHG4, HMGCLL1, PIDD1, TPPP3, ARF3, GCH1, PIK3CD, BCL11B, CACNB4, NCAN, SCAMP1, CSDC2, NBEAL2, FGF13, RNASE4, IGFBP5, NIBAN1, CASP8AP2, AVEN, GSTM1, PTGES3L, WASF2, PPM1E, CAMK1D, PDE5A, KIF21B, HLA-DRB5, BAHD1, CEPT1, TAB3, TDRP, OBSCN, RUNX2, DISC1, FBLL1, KNTC1, HTR2C, NSL1, AQP4, CCDC102B, ERAP2, TMEM35A, SLFN5, CCDC125, XXYLT1, FCRLB, CPLX1, PAX5, ASMTL, TCN2, ZNF114, GNGT1, ZNF157, REEP6, CDK18, CD34, NAGA, NGFR, NREP, SERPINI1, CACNG8, TNIK, NTRK2, EMC10, FRMD4B, TTLL12, PCYOX1L, TMEM44, YY2, NEMP2, RGCC, PDCD7, TEP1, FGF9, GPALPP1, DOK7, SLC2A12, CDK10, RETREG2, CALML4, TRPT1, NKAIN1, TMEM121B, PABPN1L, HCN2, FRK, CD46, SV2A, CD164, USP21, SMIM10L2B, LRRIQ1, OSBPL7, PARVA, SLC30A3, BRSK1, PPP2R5B, GNAT2, ARSB, IDUA, ERV3-1, DYSF, LZTS3, HLF, TMEM221, GNG2, KIF17, PLPPR3, RHBDF2, MT1X, RFC1, FHAD1, MACROD1, SLC35E3, AP4S1, AHNAK2, YWHAB, AFAP1L2, FAM13B, IFI6, SLC25A1, CSF2RA, FAT4, FAM43B, WIPI1, SBK1, NOG, ST6GALNAC3, MANEAL, ZNF846, SYT6, TIPE1, STARD8, RND2, KCNJ2, IQCH, NKX2-2, ITM2A, PCSK4, OFD1, CLN6, SMIM14, EFEMP1, UCN, CFAP43, ZDBF2, CACNB2, PANX2, CLTRN, FBXO2, CDK20, ASPHD1, SCN9A, HLA-DPB1, FAM184B, BCAS4, ATP12A, DENND5B, PIANP, POP1, RSAD1, IFT140, MAPK1, TSSK6, CTIF, BCO2, ELOVL7, AGPAT4, PDE4D, EML6, HOXA10, SP6, LRSAM1, PSD, GAMT, SEMA3B, ACADVL, KHDC4, MAP7, BUB1B, DHRS2, ZNF582, CTDSPL, NOTCH2, DTWD2, ADAMTSL5, SH3RF2, DYNC2LI1, PRKAR1B, C1QTNF6, H4C8, FRRS1L, ATP8B3, SPMIP5, ATP6V1G2, SOX2, ADRM1, PRTG, UNC5C, TERT, ATXN7L3B, GIPC3, TMEM170B, PLEKHA6, TRPA1, PRKCI, PKNOX1, CCDC170, TMEM120B, OPRL1, MUC1, DENND1C, DHX9, TSKS, C3orf18, TRAF3IP2, GADD45B, CDK5R1, UBE2L6, GNS, SLC30A4, TRPC1, TTLL1, RGS2, SPATA18, DDAH1, PLCXD1, MBOAT1, MPHOSPH9, CRYM, CCNJL, GCLM, CA7, ADGRE2, POU6F1, RBM47, SGK3, SYT16, BRMS1, LRRC8E, ESRRG, SEC61A1, SLC20A2, RGS14, ADAMTS8, BCAT1, TGFA, DLG4, SLC43A2, C1QTNF1, PLIN1, PARP9, CP, RBM11, E2F2, PIP5K1A, ZNF765, ACTN2, PMEPA1, P3H2, ABTB2, CATSPERG, ALDOC, SIRT4, QARS1, PPM1K, APOBEC3D, TSLIG2, CRACD, MAML2, CMAS, GALNT13, YPEL5, LRP1, NUDT4B, AKTIP, THBS4, PDE9A, RTBDN, RAB31, LZTR1, SLC38A12, ARL15, PTPN14, ZDHHC8, TOMM40, CNPY4, PRPH, PLPPR4, MEIOSIN, HSPA2, CUL7, KIAA1217, SULT1A1, RUNDC3B, FAM133A, CENPE, RGS7, ADGRG6, SRSF2, OSBPL5, CCDC180, NOS3, CDH10, IRAK1, INSYN2A, NEK10, CEP152, TCIRG1, CA14, HLA-DPA1, BTBD6, DLX4, LINGO3, H2BC11, HMGN2, KCNT2, GGT1, PKNOX2, TRIM46, MEAK7, RGS9BP, TMEM163, MYORG, SLC7A10, EPCAM, KCNIP4, REEP2, NPIPA8, EIF4A2, TARBP1, RILPL1, USP35, SATL1, DPYSL2, UBIAD1, CCDC40, MEOX1, MCF2L, H2BC12L, BRI3BP, ADAM21, SCN8A, ZBBX, DACT3, TRIM5, SEC14L2, OPHN1, SYTL2, HBA2, ZNF385B, GTF2IRD1, EIF4G2, DHTKD1, FLRT3, LYNX1, ITGA8, PDZD7, ORC5, COL4A5, MICAL2, HIGD1B, MAF, NAPSA, COL24A1, HLA-DMB, TRIM34, TMEM52, PRR13, SLC35B2, CASD1, EYS, CCND1, SPSB2, FUBP1, CCDC136, SEC62, RAB10, OLFML2B, LIMS2, SLC4A9, PMS1, VWA5B2, FAM114A1, SGSM3, PLAT, RAG1, PAOX, IFI44L, VAMP4, COL7A1, GPSM1, SH2D5, PALM3, NRG4, ZFP37, HMGN4, LPGAT1, ATOSB, HOXA9, SH2D3A, EXOSC6, CYB5R4, MUC3A, TNFRSF13C, PHF7, MYO5C, PROX1, MKI67, RCN1, PLEKHG2, MAP4K1, FYCO1, CEP290, RFTN2, CORO1A, TFCP2L1, TICAM1, EPHA6, CRELD1, SFRP1, CTNS, PLPP4, CNTRL, GLT8D2, RNF214, METAP2, UBP1, TRO, KIF12, PLSCR4, PRR29, SNTB1, ARAP3, RAB2B, H3C12, SH3YL1, CARNMT1, HCAR1, CMPK1, TECTA, MAMSTR, CNRIP1, PRSS16, SLC12A4, SLC27A4, MGARP, COL14A1, CHPF, HOGA1, CFAP184, HLA-DMA, MDM4, ICA1, TTC13, SCG3, LMAN1, PDZD2, IGIP, JPH3, HSPH1, FLRT1, WHRN, CFAP221, HAND2, ZFX, ARL5A, SUGCT, PLEKHA4, YRDC, VPS13C, LMTK1, ORAI3, TIMM10, SPEG, NLGN3, ALPK1, TMEM145, TMEM86A, LHX9, OSTM1, TMC3, CBLN1, ELK1, LDHD, LRP3, ARHGEF28, CFAP206, TTLL7, DLG3, SLC7A7, AQP3, NECTIN1, ST20-MTHFS, ZNF804A, NALF2, ZDHHC14, PAX2, RASD2, SLC1A1, GXYLT2, MAPK8IP1, CACNA1B, LOC124903372, MATN1, TESMIN, MSRA, ATP11C, GRIN1, ACAD11, RIPPLY3, ZNF467, ACP3, CGNL1, SGPL1, CDC42SE2, MYRF, SMARCA1, KLHL27, SDSL, MNMIP1, CEBPD, FBXL3, SLC9A5, TULP2, EDA, PDE12, TBXA2R, TMEM38A, SPSB1, DYNC1I1, TMOD2, IGSF10, NECAP1, CHRM3, TMEM201, DNASE1L1, KCNMB3, FAIM, TMEM59L, MLLT11, AMIGO1, SYCP2, ZNF268, CUX2, SOX4, CCSAP, PRKCG, ARHGAP30, CDKL2, ALOX12, BMPR2, BBX, ITGA1, CDA, TMEM178B, LMNTD2, ARB2A, FAM229A, LYSMD2, TXLNB, CHRNB1, ALDH1A2, CUEDC2, DOK3, DRC10, EPSTI1, TWF1, LMOD1, GSDME, TCAF2, RIPOR2, CRY2, IFI35, PRRG2, CDKN2B, GPI, SYTL3, SPINT1, EPOR, DNAI7, DGKA, SLC2A3, DCHS2, CYGB, COL4A2, SPINK5, GSDMB, NINL, FAABTP, XK, MAP4K2, EN2, MTMR14, FCHO1, HOOK2, RASL11A, ADCY6, FBXO27, COX20, RAB29, HLA-F, HLA-DRB1, WDR90, AP1S3, ATG9B, SLC16A8, TCF7, DKK3, HECTD2, PRKG2, CHGB, HELZ2, CDK11A, RUNX1T1, CAMK2N2, CRHR1, TPRN, COL9A2, PTGER2, TSSK3, SLC35D3, VGF, MAP7D2, WDR27, CDIN1, NLRP1, QPCT, PRSS35, SLITRK3, MCCC1, ZNF71, CCDC191, SLC22A17, CFAP77, PGR, HEMK2, COL4A4, VDR, JDP2, SYTL4, DEF6, NRM, DNAJA4, RRP9, F3, GPAT2, SFXN3, ACKR4, RAB11FIP4, MTCL1, SARDH, TXNRD1, PLCD1, FXYD6, JAKMIP3, FSD1, ADAMTS7, DLG2, IQANK1, VAMP1, C2orf92, RGL2, PRUNE1, SEMA3G, GMIP, ARHGEF40, DNAH7, RAB39A, DOCK4, PATJ, CREG2, ACSS3, EPDR1, MYH3, HNRNPA0, CUL9, C20orf204, PHOSPHO1, PREPL, HOMER1, MME, INCA1, PER3, CD1D, DDX39A, HMCN1, ALDH4A1, NUDT4, ATP6V1C1, ALDH1A3, HMBOX1, SGMS2, RASA4, MST1, COL9A3, ZNF536, SMIM13, STARD9, CHKB, CDHR2, ACTL6B, GLUL, ETV4, UVRAG, BICD2, RGMA, PHF21A, SLC25A18, ADAMTS13, FLT1, CHRNA10, PRSS53, FGFR2, OSGIN1, ZFP36, ALS2, DDN, LIMA1, H3-3B, GSTO2, NUMBL, KIAA0040, IL9R, TMEM64, SFPQ, KCNIP3, CD109, FAM220A, FBXL16, PPEF1, MTHFD1L, CERK, GAPDH, KIAA0408, SULT1A3, ZNF438, F12, CACNB3, FBF1, TMEM67, PLCB1, MICALL2, ZNF133, PER2, BTN3A2, DNAJB9, RASA2, H2BC5, GPR146, RARG, AMDHD1, UACA, MAOA, GRAMD1A, EHBP1L1, HLA-DQB1, VANGL2, IFI27L2, OCEL1, TMX3, THOC2, PDCD4, THSD1, STYK1, ZMYM2, ATL1, SLC38A3, CA8, CARD6, PCBD2, B4GALNT4, RAB15, LRRC23, SLITRK1, MLLT3, SYP, HAS2, CPEB1, SMPD3, STAG3, CCDC28B, GRIN2D, CBFB, KCNQ2, LRRC32, TATDN2, PLEKHG5, SYT15, ARL5C, EGFL8, RBFOX2, COXFA4L3, PDZD4, MAPK8IP3, ISOC2, PDX1, CACNA1G, LTK, KCNAB3, ST6GALNAC2, SERINC1, GOLGB1, LPAR2, ADGRL3, CSPG4, DZANK1, PROS1, CFI, HGH1, LETM2, ZDHHC4, RPRM, SARS1, MAPK11, SLC6A16, NICN1, CDK3, CGN, HPCA, ERO1B, PEX1, FAM228B, DRC12, TFEB, PPM1M, ZCCHC12, TRAF1, ABCA7, ALG2, HYLS1, CARMIL3, ZIC2, TUBB4A, PIGZ, ENPP2, CLCNKB, CTXN1, MIDN, SCN4B, FAM81A, DGKH, RGS3, KATNB1, DCAF4L1, PNMA1, ARMCX4, GRB10, PLTP, ZGRF1, POLE4, RBM38, CCDC160, PRR36, CCDC24, C16orf86, H3C4, IKZF2, PTPRN2, SERPINB1, SNRNP48, KRABD2, TNFRSF25, DLX3, CDS2, TMEM198, TOX, SLIT2, ADAMTS4, SFI1, TFAP2A, FBXL13, SPNS1, ALDH1L1, ANKRD36C, SRRM3, ADGRB2, USPL1, FGF11, LY6G5C, NFIC, NACC2, KCNB2, CCDC80, FLT3LG, TMEM92, EGR1, CCBE1, ZMYND10, ALX4, RBP1, SESN2, IGFBP4, ARL8B, RPS17, GOLGA7B, FAXDC2, SIPA1, L1CAM, ZBED3, MAP3K21, MAFG, ATP2B4, CALD1, CNIH2, CCDC62, CLEC2D, AFF3, PLD2, TMEM54, C4A, H2BC13, VGLL3, KCNC1, LOXL3, ZNF678, ZNF470, VAV1, YWHAZ, TIFA, ULK2, NOTCH3, DDB2, ZIC1, SAMHD1, FXYD6-FXYD2, CAV1, HNRNPM, NOD2, CREB5, FHDC1, LRRC7, ZNF774, KCNB1, PRR14L, RXRG, SYNGAP1, IGFBP6, AS3MT, MSRB3, NUAK2, PFKFB4, CTC1, PCDHB5, RASL10A, SLC25A13, NDRG4, TAF13, WASF3, SMIM1, ATP2A3, ANG, PTP4A3, FRS3, FBXO8, EYA1, PHYH, COL6A1, KPNA4, CCDC150, LRRTM4, STAC2, PTPRE, KCNN1, CTF1, ADAMTS10, GPSM3, ITGB1BP2, CYP4F22, COL11A2, EBF4, TMEM102, GALNT14, RRAS, NYNRIN, ISG15, SYNE3, QRICH2, PTPN6, H4C3, SLC5A5, MACROH2A2, JCAD, SLC39A3, CYP2J2, ID1, SP110, CPNE2, CRMP1, SMOC1, ANP32B, POMK, PGM5, CETN3, DNAJC22, ERN1, SRF, GPATCH2L, FEM1A, ADSS1, HPCAL4, SIX5, ASGR1, SENP7, FAAH2, RRP12, TEX261, DOP1B, CCDC68, PURG, PRODH, VEGFB, BCAR3, PIM3, FCHSD1, EPHA3, ZNF17, NR4A1, DICER1, FRMPD1, STS, CHRNB4, GALT, FILIP1, PPP1R8, GPRIN1, SLC9A9, HACD1, NTNG2, RORB, PALM, ARHGAP8, CGGBP1, LRRC4, HRAS, PIK3R3, CEP15, AFMID, UTF1, SAPCD2, TMPPE, SWT1, GNE, NR5A2, ANKDD1A, HSPA8, AJUBA, CPLANE1, ANKRD27, CBL, PMM1, CARF, TTC23L, CDK2AP1, NRXN3, FAM131B, NOL3, SLC2A10, SLC37A2, GOLGA8S, IFIH1, SEMA6D, PPP2R3B, ATP6V0D1, HNF4G, EML3, TLCD3B, CATSPERE, HSD17B14, MIB1, MIGA2, PPP1R14C, AZIN2, XKR7, LAMA2, GAL3ST4, TMIE, CPEB3, TTLL11, SYT17, DISP2, ZNF502, ATF5, BRME1, TOX2, CLSTN3, IPO4, SERPINE3, PLEKHA2, PIERCE2, RASIP1, CARMIL2, HPSE, SLC39A6, TGFBRAP1, OPTN, GALNT5, GALE, GET3, APOBEC3B, GEM, PHF1, HDAC10, MMP24, IL10RA, RXRA, SOX18, NPHP1, DHRS12, ERICH2, SMIM10L1, PADI2, BLTP1, SRM, TLR5, DNAJB4, SHANK1, MTMR2, PLA2G4B, SMIM3, HMG20A, DEMA1, SEC11C, EMSY, AGAP5, ABCC6, BSN, ZNF396, RWDD2B, ECE2, IFI27, KLF15, TSLP, PBX4, SPOCK1, HBA1, NKX2-1, GATA5, RFK, ABTB1, ARHGEF37, IKBKB, COMP, DAZAP2, NOC4L, METTL2B, SPATA6, JADE2, GUCY1B1, LYRM7, GPC1, TLCD2, SEMA6C, FAM13C, LHPP, SULT2A1, SLC25A38, APH1B, PTGS2, SPRYD3, NME4, MMP2, PAPLN, SRSF1, RRAGC, DMBX1, CTSA, RUNDC3A, ABCC8, ZNF862, TTC31, COQ10A, RABGAP1L, CDC23, NT5C1A, UTRN, AARD, DNAJC28, ACACB, ATM, LRRC9, SWSAP1, STAT2, ID3, IL17RC, SLC17A7, KNDC1, BTN2A2, CALCRL, CSAD, TSLIG3C, LATS2, CALHM5, SCIMP, MTCL2, FGD3, GSN, SERF1B, RPS6KA4, C20orf96, VSIG10, CABP1, KCNN3, DNHD1, PRKAR2B, RHOF, WTIP, SLC8A2, WDR81, IRF9, TNNT1, ERBB4, HUNK, PAK3, TP53INP2, CRYBG1, SYNE2, ST3GAL3, MFSD11, SELENOO, SLC67A1, DYNLL2, LMTK3, NKX2-3, ZDHHC1, BATF2, SLCO1A2, EDA2R, SLC16A5, FAM131A, MIGA1, EDIL3, TES, KCNV1, STMN3, SLC25A44, H3-5, BCORL1, DNAI3, NYAP1, ICMT, DOCK3, TMEM182, RNF213, PRKN, ATP6V0C, CCND2, GPR85, ATG14, TBC1D8B, EZH1, CDKN1C, PKD2, VPS33A, TCF7L1, AFAP1L1, CYP26B1, MRPL1, CHRNB2, TLN2, ENTPD7, RAET1G, SYNGR3, SYNE1, LRRC73, PPARGC1A, ACSF2, BMP8B, ADGRE5, TBC1D2, PGGT1B, CMTM1, TPM2, TRPM6, PTPRB, F11R, USH1C, RGL4, ABHD2, EVA1A, SLC2A4RG, NELL2, DDX60, DNASE1L2, RAB27B, GFRA1, ABCB6, TMEM191C, GYG2, SLC27A6, ISYNA1, HID1, BASP1, STXBP1, EBF2, NAB2, ZNF681, C1R, QPRT, ITPR1, SERTAD2, SPR, FBXL14, PHETA1, PCYT1B, TNFRSF19, MAPK8IP2, SLC25A42, SHFL, THBS3, CDK5R2, APOE, DFFA, GARNL3, STYXL1, UPK1B, PPP1R3G, CEP19, PYROXD2, TAF2, GSTM2, MR1, VSTM4, ARHGAP31, SPRING1, LENG8, MGAT5B, STAT6, PXDN, MAOB, BGN, TLR6, ACVR1C, MSN, AHI1, PRDM6, IL11RA, SSH3, TTPA, AKR7L, LDAF1, RGS9, NAA80, PRUNE2, C1orf53, INA, FNDC5, C8orf33, VMA12, MYO6, ZBTB7B, DUSP15, CNFN, RAB11FIP1, DZIP1, PPFIBP2, MARVELD3, RNF39, NETO2, ADAMTS9, MAPK10, PITPNM1, IL17RD, UTS2, AR, FAM120B, RNF44, SLC47A1, JOSD2, TIAM1, FAAH, PPP6R1, DNAH6, FBN2, HOXD11, EVI5L, NFASC, SCN4A, FBLN2, RAB5B, PRAF2, ATMIN, PLEKHB1, HOXC4, ZBTB3, NMU, ZNF331, CDKN1A, SACK1D, ZNF649, ABHD5, ZNF10, RBM20, MTHFS, ZBTB47, GTPBP2, H2BC21, CAST, RASGRP3, CSTPP1, H2AC11, SLC38A10, SARM1, CRAT, RAB13, AMOT, CYP27A1, ANKRD36, PLCB2, ASF1A, GOLGA4, CLIP2, BCL3, PIK3R5, CDC42BPG, STON2, SYT13, AFF1, PRX, COL5A1, WDR83OS, RASSF9, GDAP1, SLC26A2, TSPYL2, CHMP2A, PCCA, GMPR, ENO2, BICDL1, UNC5A, ATP1A3, MPZL1, ARHGEF25, HVCN1, ANKRD34B, CDH3, REPS2, GBE1, UNC5B, TRMT11, RNF130, TUBGCP6, PSKH1, GABARAPL1, H2BC12, TDRD12, TNK2, PPP1R16B, KLC4, CPAP, FAM161A, APOBEC3C, ANXA9, MTCL3, CRLF3, SFXN1, FLOT1, ATAD3C, DIO3, TUBB2B, LMBR1L, CYP1B1, SHTN1, DPP9, ING3, BEX5, PARP16, PALMD, SLC44A3, SLC25A16, YIPF7, RASSF2, KLHL42, SYT7, SLC26A6, PGBD5, SLC7A5, SLC44A2, R3HDM2, CCDC57, CELSR3, PACSIN1, ABHD12, CREBL2, SLC8A1, DBI, NUP210, TMTC1, ZNF583, ECM1
Column: 41467_2020_19575_MOESM4_ESM.xlsx-Data_S1d-List_of_2302_of_genes_differentially_regulated_by_SOX2_FDR_0_1
Caption: Supplementary Data 1

Paper: PMC7673140 (part 2 of 3)
